Paper: PMC9465458
Gene lists read by software from the paper's tables and supplementary files (Rummagene). Names were converted to human gene symbols, whatever the organism studied; row order is not kept.

Column: fonc-12-954806.nxml--Mode_of_action_in_oncology
Genes (26): CD22, NOD2, TNFRSF4, STAT3, ICOS, ERBB2, CD27, TLR7, CD38, CD274, JAK1, STING1, LAG3, FOLH1, IDO1, TNFRSF18, TLR4, CTLA4, NLRP3, TNFRSF17, JAK2, TIGIT, CXCR4, TLR3, PVR, FLT3
